Source: Rummagene, which extracts columns of genes from supplementary tables. Genes are given as human symbols even where the study used another organism, and not in the table's order.

Genes (8): IL18, VEGFA, IL2, IL10, IL13, IL6, ICAM1, CXCL2
Column: cells-14-00104.nxml-Table_1-Rat_Protein_Name

Paper: PMC11763956
